Paper: PMC13396499
Source: Rummagene, which extracts columns of genes from supplementary tables. Genes are given as human symbols even where the study used another organism, and not in the table's order.

Column: 41467_2026_72967_MOESM4_ESM.xlsx-5i-Gene_names
Genes (2355): AAMP, AAR2, AARS1, AARS2, AASDHPPT, ABAT, ABCB1, ABCB7, ABCD3, ABCE1, ABCF1, ABCF2, ABCF3, ABHD10, ABHD11, ABHD12, ABHD14B, ACAA1, ACAA2, ACACA, ACAD9, ACADM, ACADSB, ACADVL, ACAT1, ACAT2, ACBD3, ACIN1, ACLY, ACO1, ACO2, ACOT13, ACOT7, ACOT8, ACOT9, ACOX1, ACP1, ACP2, ACP3, ACP6, ACSF2, ACSL1, ACSL3, ACSL4, ACSL5, ACSS2, ACTL6A, ACTN1, ACTN4, ACTR10, ACTR1A, ACTR2, ACTR3, ACY1, ADAR, ADD1, ADGB, ADH5, ADISSP, ADK, ADPGK, ADPRS, ADRM1, ADSL, ADSS2, AFAP1L2, AFDN, AFG3L2, AGFG1, AGK, AGMAT, AGPS, AGR2, AGRN, AHCY, AHNAK, AHNAK2, AHSA1, AIFM1, AIMP1, AIMP2, AIP, AK1, AK2, AK3, AK4, AKAP12, AKAP9, AKR1A1, AKR1B1, AKR1B10, AKR1C3, AKR1D1, AKR7A3, ALAD, ALCAM, ALDH16A1, ALDH18A1, ALDH1A1, ALDH1A3, ALDH1B1, ALDH2, ALDH3A2, ALDH3B1, ALDH4A1, ALDH5A1, ALDH6A1, ALDH7A1, ALDH9A1, ALDOA, ALDOC, ALYREF, ANK3, ANP32A, ANP32B, ANP32E, ANXA1, ANXA11, ANXA13, ANXA3, ANXA4, ANXA5, ANXA6, ANXA7, AP1B1, AP1G1, AP1M1, AP1M2, AP2A1, AP2A2, AP2B1, AP2M1, AP3B1, AP3S1, APEH, APEX1, API5, APIP, APLP2, APMAP, APOL2, APOOL, APP, APPL1, APRT, ARAP1, ARCN1, ARFGAP2, ARFGAP3, ARFGEF1, ARFIP1, ARG2, ARGLU1, ARHGAP1, ARHGAP4, ARHGAP45, ARHGDIA, ARHGDIB, ARHGEF1, ARHGEF16, ARHGEF2, ARHGEF7, ARID1A, ARIH2, ARL6IP5, ARL8B, ARMC10, ARMCX3, ARPC1B, ARPC2, ARPC3, ARPC4, ARPC5, ARRB1, ARSA, ASAH1, ASL, ASNS, ASPH, ASPRV1, ASPSCR1, ASS1, ATAD3A, ATAD3B, ATG3, ATG5, ATIC, ATL2, ATL3, ATP1A1, ATP1B1, ATP1B3, ATP2A2, ATP2B4, ATP5F1A, ATP5F1B, ATP5F1C, ATP5MG, ATP5PB, ATP5PD, ATP5PO, ATP6V0D1, ATP6V1A, ATP6V1B2, ATP6V1C1, ATP6V1E1, ATXN10, ATXN2, ATXN2L, AZGP1, B3GAT3, B3GNT6, B4GALT1, BABAM1, BACC1, BAG2, BAG3, BAG5, BAG6, BAIAP2, BAIAP2L1, BASP1, BAZ1B, BCAM, BCAP31, BCAS2, BCAT2, BCCIP, BCKDHA, BCKDK, BCL2L1, BCL2L13, BCLAF1, BID, BIN1, BKGD, BLMH, BLVRA, BLVRB, BOLA2, BOP1, BPHL, BPNT1, BRD4, BRIX1, BROX, BSG, BST2, BTF3, BTF3L4, BUB3, BUD31, BZW1, BZW2, C11orf68, C1QBP, CA13, CAB39, CAB39L, CACYBP, CAD, CALB2, CALCOCO1, CALR, CALU, CAMK2D, CAND1, CANX, CAP1, CAPG, CAPN1, CAPN2, CAPNS1, CAPRIN1, CAPZA1, CAPZA2, CAPZB, CARM1, CARS1, CARS2, CASK, CASP3, CASP8, CAST, CAT, CAVIN1, CBFB, CBR1, CBR3, CBS, CBX3, CC2D1A, CCAR1, CCAR2, CCDC124, CCDC22, CCDC47, CCDC51, CCDC6, CCNK, CCS, CCT2, CCT3, CCT4, CCT5, CCT6A, CCT7, CCT8, CD2AP, CD44, CD47, CD9, CDA, CDC123, CDC37, CDC42, CDC42BPB, CDC50A, CDC5L, CDH1, CDK1, CDK5, CDKN2A, CEACAM1, CEACAM5, CENPB, CENPE, CENPV, CFAP157, CFL1, CGN, CHCHD3, CHD4, CHDH, CHERP, CHID1, CHMP1B, CHMP2A, CHMP4B, CHORDC1, CISD2, CKAP4, CKAP5, CKB, CKMT1A, CKMT2, CLASP1, CLIC1, CLIC4, CLINT1, CLIP1, CLIP2, CLNS1A, CLPB, CLPTM1, CLPTM1L, CLPX, CLTA, CLTB, CLTC, CLUH, CMAS, CMBL, CMPK1, CNBP, CNDP2, CNN2, CNNM4, CNOT1, CNOT12, CNP, CNPY2, COASY, COG2, COG3, COG5, COLGALT1, COMT, COPA, COPB1, COPB2, COPE, COPG1, COPG2, COPS2, COPS3, COPS4, COPS6, COPS7A, COPS7B, COPS8, COPZ1, COQ9, CORO1A, CORO1B, CORO1C, COTL1, COX20, COX4I1, COX5B, COX6C, COX7A2, CPD, CPNE1, CPNE3, CPOX, CPPED1, CPSF2, CPSF3, CPSF6, CPSF7, CPT1A, CPT2, CRABP2, CRAT, CREG1, CRK, CRKL, CRMP1, CRNKL1, CROCC, CRYZ, CS, CSDE1, CSE1L, CSK, CSNK2A2, CSNK2B, CST7, CSTB, CSTF1, CSTF2, CSTF3, CTBP1, CTBP2, CTH, CTNNA1, CTNNB1, CTNNBL1, CTNND1, CTPS1, CTPS2, CTSA, CTSB, CTSC, CTSD, CTSS, CTSZ, CTTN, CUL1, CUL3, CUL4B, CUTA, CUX1, CWF19L1, CYB5A, CYB5B, CYB5R1, CYB5R3, CYC1, CYCS, CYFIP1, CYP51A1, CYRIB, DAD1, DAP3, DARS1, DARS2, DBN1, DBNL, DBT, DCAF7, DCPH1, DCPS, DCTN1, DCTN2, DCTN3, DCUN1D1, DCXR, DDAH1, DDAH2, DDB1, DDI2, DDOST, DDRGK1, DDX1, DDX17, DDX18, DDX21, DDX23, DDX24, DDX27, DDX39B, DDX42, DDX46, DDX47, DDX5, DDX52, DDX6, DECR1, DEF6, DEK, DENR, DFFA, DHCR24, DHCR7, DHODH, DHPS, DHRS11, DHRS7, DHRS9, DHX15, DHX30, DHX9, DIABLO, DIAPH1, DIAPH2, DIDO1, DIS3, DKC1, DLAT, DLD, DLG1, DLST, DNAAF5, DNAJA1, DNAJA2, DNAJA3, DNAJB1, DNAJB11, DNAJC10, DNAJC19, DNAJC2, DNAJC3, DNAJC7, DNAJC8, DNAJC9, DNM1L, DNM2, DNMT1, DNPEP, DOCK9, DPP3, DPP4, DPP7, DPP9, DPYSL2, DPYSL3, DRG1, DSG2, DSP, DSTN, DTD1, DTYMK, DUSP3, DYNC1H1, DYNC1I2, DYNC1LI1, DYNC1LI2, EBNA1BP2, EBP, ECE1, ECH1, ECHS1, ECI1, ECI2, ECPAS, EDC4, EEA1, EEF1A2, EEF1B2, EEF1D, EEF1E1, EEF1G, EEF2, EFHD2, EFNB1, EFTUD2, EGFR, EHD1, EHD2, EHD4, EIF2A, EIF2AK2, EIF2B2, EIF2B3, EIF2S1, EIF2S2, EIF3A, EIF3B, EIF3D, EIF3E, EIF3F, EIF3G, EIF3H, EIF3I, EIF3J, EIF3K, EIF3L, EIF3M, EIF4A1, EIF4A2, EIF4A3, EIF4E, EIF4E2, EIF4G1, EIF4G2, EIF5, EIF5B, EIF6, ELAVL1, ELOB, ELOC, ELP1, EMC1, EMC10, EMC2, EMC8, EMG1, EML2, EML4, ENDOD1, ENO1, ENO2, ENOPH1, EPB41L2, EPCAM, EPHA2, EPHX1, EPHX2, EPPK1, EPRS1, EPS15, EPS15L1, EPS8, EPS8L1, EPS8L2, EPS8L3, ERAP1, ERC1, ERGIC1, ERH, ERMP1, ERO1A, ERP29, ERP44, ESD, ESRP1, ESYT1, ESYT2, ETF1, ETFA, ETFB, ETFDH, ETHE1, EVPL, EWSR1, EXD2, EXOC1, EXOC2, EXOC3, EXOC4, EXOC5, EXOC6B, EXOC7, EXOC8, EXOSC1, EXOSC10, EXOSC3, EXOSC4, EXOSC5, EXOSC6, EXOSC7, EXOSC9, EZR, F11R, FABP5, FAF1, FAF2, FAH, FAHD1, FAM114A1, FAM120A, FAM162A, FAM3C, FAM50A, FAM91A1, FAR1, FARSA, FARSB, FASN, FASTKD4, FBL, FBP1, FBXO2, FDFT1, FDPS, FDXR, FEN1, FERMT1, FH, FHL2, FHOD1, FIBP, FIS1, FKBP11, FKBP15, FKBP2, FKBP3, FKBP4, FKBP5, FKBP8, FLAD1, FLII, FLNA, FLNB, FLOT1, FLOT2, FN3KRP, FNDC3B, FNTA, FSCN1, FTH1, FTL, FTO, FTSJ3, FUBP1, FUCA1, FUCA2, FUS, FUT8, FXR1, FXR2, FYCO1, G3BP1, G3BP2, G6PD, GAA, GALE, GALK1, GALM, GALNT2, GALNT6, GALT, GANAB, GAPDH, GAPVD1, GAR1, GART, GATAD2A, GBA1, GBE1, GBF1, GCC1, GCC2, GCHFR, GCLC, GCLM, GCN1, GDA, GDI1, GDI2, GET3, GFM1, GFPT1, GFUS, GGA1, GGCT, GGH, GGPS1, GIT1, GLA, GLB1, GLG1, GLO1, GLOD4, GLRX, GLRX3, GLS, GLUD1, GLUL, GMDS, GMFB, GMPPA, GMPPB, GMPR2, GMPS, GNA13, GNAI2, GNAI3, GNAQ, GNAS, GNB1, GNB2, GNG12, GNL3, GNPDA1, GNPNAT1, GNS, GOLGA2, GOLGA3, GOLGA4, GOLGA5, GOLGB1, GOLIM4, GOLM1, GORASP2, GOT1, GOT2, GPD2, GPHN, GPI, GPS1, GPT2, GPX1, GRB2, GRHPR, GRIPAP1, GRPEL1, GRSF1, GRWD1, GSR, GSS, GSTK1, GSTO1, GSTP1, GSTZ1, GTF2I, GUK1, GYG1, GYS1, H1-0, H1-10, H1-2, H1-3, H1-4, H1-5, H4C1, H6PD, HADH, HADHA, HADHB, HAGH, HARS1, HARS2, HCCS, HCFC1, HDAC1, HDGF, HDGFL2, HDHD3, HDHD5, HDLBP, HEATR1, HEBP1, HEBP2, HEXA, HEXB, HGS, HIBADH, HIBCH, HINT1, HINT2, HIP1, HIP1R, HK1, HK2, HKDC1, HLA-A, HLA-C, HMBS, HMCES, HMGA1, HMGA2, HMGB2, HMGB3, HMGCL, HMGCS1, HMOX1, HMOX2, HNMT, HNRNPA0, HNRNPA2B1, HNRNPA3, HNRNPAB, HNRNPD, HNRNPDL, HNRNPF, HNRNPH1, HNRNPH3, HNRNPK, HNRNPL, HNRNPLL, HNRNPM, HNRNPR, HNRNPU, HNRNPUL1, HNRNPUL2, HOOK1, HOOK3, HP1BP3, HPDL, HPGD, HPRT1, HSD17B10, HSD17B12, HSD17B4, HSDL2, HSP90AA1, HSP90AB1, HSP90B1, HSPA12A, HSPA14, HSPA1L, HSPA2, HSPA4, HSPA4L, HSPA5, HSPA6, HSPA8, HSPA9, HSPB1, HSPBP1, HSPD1, HSPE1, HSPH1, HTATIP2, HTRA2, HUWE1, HYOU1, IAH1, IARS1, IARS2, IBA57, ICAM1, IDE, IDH1, IDH2, IDH3A, IDH3B, IDH3G, IDI1, IDS, IFI16, IFI35, IFT27, IGBP1, IGF2BP1, IGF2BP2, IGF2BP3, IGF2R, IKBIP, ILF2, ILF3, ILK, IMMT, IMPA1, IMPDH1, IMPDH2, INCENP, INF2, INPP4B, INTS13, INTS14, IPO4, IPO5, IPO7, IPO8, IPO9, IQGAP1, IQGAP2, IRF3, IRF6, IRGQ, ISG15, ISOC1, ISOC2, IST1, ITCH, ITFG1, ITGA2, ITGA3, ITGA6, ITGAV, ITGB1, ITGB4, ITGB6, ITPR2, ITPR3, ITSN2, IVD, IVL, JMJD6, JUP, KARS1, KATNAL2, KDM1A, KHDRBS1, KHDRBS3, KHSRP, KIAA1217, KIAA2013, KIF13B, KIF24, KIF3A, KIF5B, KLC1, KLC4, KLK6, KPNA1, KPNA2, KPNA3, KPNA4, KPNB1, KRT18, KRT19, KTN1, KYAT3, L1CAM, L2HGDH, LACTB2, LAMP1, LAMTOR1, LANCL1, LAP3, LARP1, LARP7, LARS1, LARS2, LASP1, LBR, LCMT1, LCN2, LCP1, LDHA, LDHB, LDLR, LEMD2, LETM1, LGALS1, LGALS3, LGALS3BP, LGALS4, LGALSL, LGMN, LHPP, LIG3, LIMA1, LMAN1, LMAN2, LMNA, LMNB1, LMNB2, LMO7, LONP1, LPCAT1, LPCAT2, LPP, LRATD2, LRBA, LRPAP1, LRPPRC, LRRC1, LRRC47, LRRC59, LRRFIP1, LSG1, LSM12, LSS, LTA4H, LUC7L2, LUC7L3, LUZP1, LYAR, LYN, LYPLA1, LYPLA2, LYPLAL1, LYZ, LZTFL1, M6PR, MACF1, MACROD1, MACROH2A1, MAD1L1, MAGED2, MAGT1, MAN2B1, MAOA, MAOB, MAP1B, MAP1S, MAP2K1, MAP2K2, MAP4, MAPK1, MAPK13, MAPK14, MAPK3, MAPKAPK3, MAPRE1, MARCKS, MARCKSL1, MAT2A, MAT2B, MATR3, MBNL1, MCAM, MCCC1, MCCC2, MCM2, MCM3, MCM4, MCM5, MCM6, MCM7, MCTS1, MCU, MDH1, MDH2, ME1, ME2, MED17, MEMO1, MEPCE, MET, METAP1, METAP2, METTL1, METTL13, MGME1, MGST1, MGST3, MIA3, MIF, MIPEP, MIX23, MLEC, MMAB, MMGT1, MMP14, MMS19, MMUT, MOGS, MOV10, MPI, MPRIP, MPST, MPZL2, MRE11, MRI1, MRPL1, MRPL13, MRPL15, MRPL17, MRPL19, MRPL21, MRPL23, MRPL27, MRPL28, MRPL37, MRPL38, MRPL39, MRPL4, MRPL40, MRPL43, MRPL44, MRPL45, MRPL46, MRPL47, MRPL48, MRPL49, MRPL58, MRPL9, MRPS14, MRPS22, MRPS27, MRPS30, MRPS7, MRPS9, MRTO4, MSH2, MSH6, MSN, MT-CO2, MTA2, MTAP, MTCH2, MTDH, MTHFD1, MTHFD1L, MTHFD2, MTHFS, MTOR, MTPN, MTREX, MTX1, MTX2, MUC1, MUC13, MVD, MVK, MVP, MX1, MX2, MYBBP1A, MYDGF, MYG1, MYH10, MYH14, MYH9, MYL6, MYO18A, MYO1B, MYO1C, MYO1D, MYO6, MYOF, NAA10, NAA15, NAA25, NAA50, NACA, NAE1, NAGA, NAGK, NAMPT, NANS, NAP1L1, NAP1L4, NAPA, NAPG, NAPRT, NAPSA, NARS1, NASP, NAT10, NAXD, NAXE, NCAPD2, NCAPG, NCBP1, NCEH1, NCLN, NCOA5, NCSTN, NDRG1, NDUFA10, NDUFA13, NDUFA2, NDUFA5, NDUFA8, NDUFA9, NDUFAF2, NDUFB10, NDUFB3, NDUFB5, NDUFB6, NDUFB9, NDUFS1, NDUFS2, NDUFS3, NDUFS8, NDUFV1, NDUFV2, NECTIN2, NECTIN4, NEDD8, NEK9, NELFB, NELFCD, NES, NEU1, NFKB1, NFKB2, NFS1, NHERF1, NHERF2, NHP2, NIBAN1, NIBAN2, NIF3L1, NIPSNAP1, NIPSNAP2, NIT1, NIT2, NLN, NME1, NMT1, NNT, NOC2L, NOC3L, NOL6, NOLC1, NONO, NOP2, NOP56, NOP58, NPC1, NPC2, NPEPL1, NPEPPS, NPLOC4, NPM1, NPM3, NPTN, NQO1, NQO2, NRBP1, NRDC, NSDHL, NSF, NSFL1C, NSUN2, NSUN5, NT5C2, NT5C3A, NT5DC1, NT5E, NTMT1, NUBPL, NUCB1, NUCB2, NUCLEOLIN, NUDC, NUDCD1, NUDCD2, NUDCD3, NUDT19, NUDT21, NUDT5, NUDT9, NUMA1, NUP107, NUP133, NUP155, NUP160, NUP205, NUP210, NUP43, NUP54, NUP58, NUP85, NUP88, NUP93, NUP98, NXF1, NXN, OAS3, OAT, OCIAD2, OGA, OGDH, OLA1, OPA1, OS9, OSBP, OSBPL3, OSBPL8, OSTF1, OTUB1, OTUD6B, OXCT1, OXR1, OXSR1, P4HA1, P4HA2, P4HB, PA2G4, PABPC1, PABPC4, PABPN1, PACS1, PACSIN2, PACSIN3, PAF1, PAFAH1B1, PAFAH1B2, PAFAH1B3, PAICS, PAK1, PAK2, PALD1, PAM16, PANK4, PAPSS1, PAPSS2, PARK7, PARP1, PARP4, PARVA, PBDC1, PBXIP1, PC, PCBD1, PCBP1, PCBP2, PCCA, PCCB, PCK2, PCMT1, PCNA, PCYOX1, PCYT2, PDAP1, PDCD10, PDCD11, PDCD4, PDCD6, PDCD6IP, PDE12, PDHA1, PDHB, PDHX, PDIA3, PDIA4, PDIA5, PDIA6, PDLIM5, PDP1, PDS5A, PDS5B, PDXDC1, PDXK, PEBP1, PELP1, PEPD, PES1, PEX14, PFAS, PFDN1, PFDN2, PFDN5, PFDN6, PFKL, PFKM, PFKP, PFN1, PFN2, PGAM1, PGAM5, PGD, PGK1, PGLS, PGM1, PGM2, PGM2L1, PGM3, PGP, PGRMC1, PGRMC2, PHB1, PHB2, PHGDH, PHLDB1, PHPT1, PI4K2A, PICALM, PIGS, PIH1D1, PIP4K2C, PIR, PITPNA, PITPNB, PITRM1, PKM, PKN2, PKP2, PKP3, PLA2G15, PLAT, PLBD2, PLCB3, PLD3, PLEC, PLIN2, PLIN3, PLIN4, PLOD1, PLOD2, PLOD3, PLP2, PLPBP, PLRG1, PLS1, PLS3, PLSCR1, PLXNB2, PM20D2, PML, PMM2, PMPCA, PMPCB, PMVK, PNKP, PNN, PNP, PNPO, PNPT1, POF1B, POFUT1, POGLUT3, POLB, POLDIP2, POLR1A, POLR1C, POLR2B, POLR2C, POLR2H, PON2, POR, PPA1, PPA2, PPAT, PPFIA1, PPFIBP1, PPIA, PPIB, PPIC, PPID, PPIF, PPIG, PPIH, PPIL4, PPL, PPM1A, PPM1B, PPM1G, PPME1, PPOX, PPP1CA, PPP1CB, PPP1R12A, PPP1R7, PPP1R8, PPP1R9A, PPP2R1A, PPP2R2A, PPP3CA, PPP4R1, PPP4R3A, PPP5C, PPP6C, PPP6R1, PPP6R3, PPT1, PRCP, PRDX1, PRDX2, PRDX3, PRDX4, PRDX5, PRDX6, PREB, PREP, PRKAA1, PRKACA, PRKAR1A, PRKAR2A, PRKCD, PRKCSH, PRKDC, PRKRA, PRMT1, PRMT5, PRP4K, PRPF19, PRPF3, PRPF31, PRPF4, PRPF40A, PRPF6, PRPF8, PRPS1, PRPS2, PRPSAP2, PRR14L, PRRC1, PRSS3, PRSS8, PSAT1, PSIP1, PSMA6, PSMA7, PSMB1, PSMB2, PSMB3, PSMB7, PSMC1, PSMC2, PSMC3, PSMC4, PSMC5, PSMC6, PSMD1, PSMD10, PSMD11, PSMD12, PSMD13, PSMD14, PSMD2, PSMD3, PSMD4, PSMD5, PSMD6, PSMD7, PSMD8, PSMD9, PSME1, PSME2, PSME3, PSMF1, PSMG1, PSMG2, PSPC1, PSPH, PTBP1, PTBP3, PTCD3, PTER, PTGES2, PTGES3, PTGFRN, PTGR1, PTMA, PTMS, PTPA, PTPN1, PTPN11, PTPN23, PTPN6, PTRH2, PTTG1IP, PUF60, PURA, PURB, PUS7, PXN, PYCARD, PYCR1, PYCR2, PYCR3, PYGB, PYGL, QDPR, QKI, QPRT, QSOX1, QSOX2, QTRT1, QTRT2, RAB10, RAB14, RAB18, RAB1A, RAB21, RAB27A, RAB27B, RAB2A, RAB34, RAB3GAP1, RAB3GAP2, RAB5A, RAB5B, RAB5C, RAB7A, RAB8A, RABAC1, RABEP1, RABEP2, RAC2, RACK1, RAD21, RAD23B, RAD50, RAE1, RAI14, RALA, RALB, RALY, RAN, RANBP1, RANBP2, RANGAP1, RAP1GDS1, RAPH1, RARS1, RAVER1, RBBP4, RBBP7, RBM10, RBM12, RBM14, RBM15, RBM25, RBM26, RBM28, RBM39, RBM8A, RBMX, RBP1, RCC1, RCC2, RCN1, RCN2, RDH11, RDH13, RDH14, RDX, RECQL, REEP5, REEP6, RELA, RELCH, REXO2, RFC2, RHOA, RHOB, RHOC, RHOG, RHOT2, RIDA, RING1, RIOX2, RNASEH2B, RNASET2, RNF20, RNH1, RNMT, RNPEP, RNPS1, RO60, ROCK1, ROCK2, RPA1, RPA2, RPAP3, RPF2, RPIA, RPL10, RPL10A, RPL11, RPL12, RPL13, RPL13A, RPL14, RPL15, RPL18, RPL18A, RPL19, RPL21, RPL22, RPL23, RPL23A, RPL24, RPL27, RPL27A, RPL28, RPL29, RPL3, RPL30, RPL31, RPL34, RPL35, RPL35A, RPL36, RPL38, RPL4, RPL5, RPL6, RPL7, RPL7A, RPL8, RPL9, RPLP0, RPLP1, RPLP2, RPN1, RPN2, RPRD1B, RPS10, RPS11, RPS12, RPS13, RPS14, RPS15, RPS15A, RPS16, RPS17, RPS18, RPS19, RPS2, RPS20, RPS23, RPS24, RPS25, RPS27A, RPS3, RPS3A, RPS4X, RPS5, RPS6, RPS6KA1, RPS6KA3, RPS6KB1, RPS7, RPS8, RPS9, RPSA, RRBP1, RRM1, RRM2, RRP1, RRP12, RRP1B, RRP9, RRS1, RSF1, RSL1D1, RSU1, RTCB, RTF2, RTN3, RTN4, RTRAF, RUFY1, RUVBL1, RUVBL2, S100A10, S100A11, S100A14, S100A16, S100A4, S100A6, S100P, SACM1L, SAE1, SAFB, SAFB2, SAMHD1, SAMM50, SAP18, SAR1A, SARNP, SARS2, SART3, SBDS, SCAF4, SCAMP1, SCAMP2, SCAMP3, SCARB1, SCARB2, SCCPDH, SCEL, SCFD1, SCIN, SCLY, SCO1, SCP2, SCRIB, SCRN1, SDF2L1, SDHA, SDHB, SDR16C5, SEC13, SEC16A, SEC22B, SEC23A, SEC23B, SEC23IP, SEC24C, SEC31A, SEC61B, SEC62, SEL1L, SELENBP1, SEPHS1, SERBP1, SERPINA1, SERPINB1, SERPINB5, SERPINB6, SERPINB8, SERPINB9, SERPINE1, SERPINH1, SETD3, SETD7, SF1, SF3A1, SF3A2, SF3A3, SF3B1, SF3B2, SF3B3, SF3B4, SF3B6, SFN, SFPQ, SFXN1, SFXN3, SGPL1, SGSH, SGTA, SH3BGRL3, SH3GL1, SH3GLB1, SH3KBP1, SHMT1, SHMT2, SHPK, SHTN1, SIL1, SIN3A, SKIC3, SKIC8, SLC12A2, SLC16A1, SLC1A5, SLC25A1, SLC25A10, SLC25A11, SLC25A12, SLC25A13, SLC25A24, SLC25A3, SLC25A4, SLC25A5, SLC25A6, SLC2A1, SLC35A4, SLC3A2, SLC4A1AP, SLC67A1, SLC7A5, SLIRP, SLK, SLMAP, SLTM, SMARCA4, SMARCA5, SMARCB1, SMARCC1, SMARCC2, SMARCD2, SMARCE1, SMC1A, SMC2, SMC3, SMC4, SMCHD1, SMPDL3B, SMS, SNAPIN, SNCG, SND1, SNRNP200, SNRNP70, SNRPA, SNRPA1, SNRPB2, SNRPD1, SNRPD2, SNRPD3, SNRPE, SNTB1, SNU13, SNX1, SNX12, SNX15, SNX2, SNX3, SNX5, SNX6, SNX8, SNX9, SOD1, SOD2, SORD, SPAG9, SPCS2, SPINT1, SPINT2, SPOUT1, SPR, SPTA1, SPTAN1, SPTB, SPTBN1, SPTBN2, SPTLC1, SPTLC2, SQOR, SQSTM1, SRC, SREK1, SRGAP2, SRI, SRM, SRP14, SRP19, SRP54, SRP68, SRP72, SRPK2, SRPRA, SRPRB, SRRM1, SRRT, SRSF1, SRSF10, SRSF11, SRSF3, SRSF5, SRSF6, SRSF7, SRSF9, SSB, SSBP1, SSH3, SSR1, SSR4, SSRP1, ST3GAL1, STAG2, STAMBP, STARD10, STAT1, STAT3, STAU1, STEAP4, STIM1, STIP1, STK10, STK26, STK38L, STK39, STMN1, STOM, STOML2, STRAP, STRBP, STRN, STRN4, STT3A, STUB1, STX12, STX3, STX4, STX7, STXBP1, STXBP2, STXBP3, SUB1, SUCLA2, SUCLG1, SUCLG2, SUGT1, SULT2B1, SUMF2, SUMO1, SUN1, SUN2, SUPT16H, SUPT5H, SUPT6H, SWAP70, SYAP1, SYK, SYMPK, SYNCRIP, SYNE1, SYNE2, SYNE3, SYNGR2, TACSTD2, TAGLN2, TALDO1, TAMM41, TAPBP, TARDBP, TARS1, TARS2, TBC1D15, TBC1D4, TBCA, TBCB, TBCD, TBCE, TBL1XR1, TBL2, TCAF2, TCEA1, TCERG1, TCOF1, TCP1, TDRKH, TES, TFAM, TFG, TFRC, TGM2, TGOLN2, THEM6, THOC1, THOC2, THOC3, THOC5, THOC6, THOP1, THRAP3, THUMPD1, THYN1, TIA1, TIAL1, TIGAR, TIMM44, TIMM50, TIPRL, TJP1, TJP2, TJP3, TKFC, TKT, TLE3, TLN1, TM9SF3, TMCO1, TMED10, TMED4, TMED9, TMEM109, TMEM165, TMEM214, TMEM43, TMEM63A, TMOD3, TMPO, TMUB1, TMX1, TMX2, TMX3, TNPO1, TNPO3, TOLLIP, TOM1, TOMM34, TOMM40, TOMM70, TOP1, TOP2A, TOP2B, TOR1AIP1, TP53, TP53I3, TPBG, TPD52, TPD52L2, TPI1, TPM3, TPM4, TPMT, TPP1, TPP2, TPPP3, TPR, TPT1, TRA2B, TRAP1, TRAPPC3, TRIM2, TRIM25, TRIM28, TRIM29, TRIM56, TRIP10, TRIP11, TRIP13, TRMT10C, TRMT112, TRMT6, TRNT1, TSFM, TSG101, TSLIG3B, TSN, TSNAX, TSR1, TST, TTC1, TTC38, TTC4, TTC9C, TTI1, TTLL12, TTN, TTYH3, TUBA4A, TUBB, TUBB3, TUBB4B, TUBB8, TUFM, TWF1, TWF2, TXLNA, TXLNG, TXN, TXNDC17, TXNDC5, TXNL1, TXNRD1, TXNRD2, TYMP, U2AF1, U2AF2, U2SURP, UACA, UAP1, UAP1L1, UBA1, UBA2, UBA3, UBA5, UBA6, UBAP2L, UBE2D3, UBE2I, UBE2K, UBE2L3, UBE2M, UBE2N, UBE2S, UBE2V1, UBE2V2, UBE2Z, UBE3A, UBL4A, UBLCP1, UBQLN2, UBR4, UBR5, UBTF, UBXN1, UBXN4, UBXN7, UCHL3, UCHL5, UFC1, UFD1, UFL1, UGDH, UGGT1, UGP2, UMPS, UNC119B, UNC45A, UPF1, UPF3B, UPP1, UQCRC1, UQCRC2, UQCRQ, UROD, USO1, USP10, USP11, USP14, USP15, USP39, USP47, USP5, USP7, USP8, USP9X, UTP20, UTRN, VAC14, VAMP8, VAPA, VAPB, VARS1, VASP, VAT1, VBP1, VCL, VCP, VDAC1, VDAC2, VDAC3, VIL1, VIM, VPS11, VPS25, VPS26A, VPS29, VPS33A, VPS35, VPS4A, VPS4B, VPS52, VSIG10L, VTA1, VWA8, WARS1, WASF2, WASL, WBP11, WDR1, WDR12, WDR13, WDR43, WDR5, WDR55, WDR70, WDR74, WDR77, WDR82, WRNIP1, XAB2, XPC, XPNPEP1, XPNPEP3, XPO1, XPO5, XPO7, XRCC1, XRCC5, XRCC6, XRN2, YARS1, YARS2, YKT6, YLPM1, YME1L1, YWHAB, YWHAE, YWHAG, YWHAH, YWHAQ, YWHAZ, ZAP70, ZC3H15, ZC3HAV1, ZFPL1, ZFR, ZMPSTE24, ZNF207, ZNF622, ZNF787, ZPR1, ZW10, ZYX
